Source: Rummagene, which extracts columns of genes from supplementary tables. Genes are given as human symbols even where the study used another organism, and not in the table's order.

Genes (165): ABI1 AFDN ALK AMER1 APC APOBEC3B AR ARID1A ARID1B ARID2 ASXL1 ATF1 ATP1A1 AXIN2 BCL9L BCOR BCORL1 BMPR1A BRCA1 BRCA2 BRIP1 BTG1 BTK BUB1B CACNA1D CAMTA1 CASP8 CBLC CCNE1 CD79A CDC73 CDK12 CDX2 CIC CREBBP CRTC1 CTNNB1 CXCR4 CYLD DDR2 DDX10 DICER1 DNM2 DNMT3A DROSHA EGFR ELL EP300 EPAS1 ERBB2 ERCC4 ERCC5 ETV5 EWSR1 EXT2 FANCA FANCD2 FAS FAT1 FAT4 FCGR2B FCRL4 FGFR3 FGFR4 FH FHIT FLCN FLI1 FLT4 FOXO1 FOXO3 GATA3 GRIN2A HNF1A HOXA13 HOXC13 HOXD11 HRAS IDH2 IRS4 JAK2 JAK3 KAT6A KEAP1 KMT2A KMT2C KMT2D KNL1 LRIG3 MAF MAML2 MAX MED12 MLF1 MTOR MYCN NCOR1 NCOR2 NDRG1 NF1 NFATC2 NOTCH1 NOTCH2 NRG1 NTRK1 NUP98 PALB2 PDGFRB PER1 PIK3CA PML PMS2 POLD1 POLE POLQ PPP6C PREX2 PRF1 PTCH1 PTK6 PTPN13 PTPRB PTPRC PTPRT RAD51B RANBP2 RAP1GDS1 RB1 RBM10 RECQL4 RET ROS1 RSPO3 RUNX1 RUNX1T1 SALL4 SDHA SETBP1 SFPQ SH2B3 SIX1 SLC34A2 SMARCE1 SPEN SRC SUFU TAF15 TBX3 TERT TET1 TET2 TMEM127 TNFRSF17 TP53 TP63 TRAF7 TRIM33 TRRAP TSC2 TSHR UBR5 USP6 WT1 XPO1 ZFHX3
Column: media-4.xlsx-Sheet1-Hugo_Symbol
Caption: were identified, including 246 somatic single-nucleotide variants (SNVs) and 19 somatic small-scale insertion/deletions (indels) (**Supplementary Table S3**)  Supplementary Table S3. SNVs and indels identified by whole-exome sequencing in Wilms tumors

Genes (57): AGO3 AGO4 AMER1 ARID1A ASXL1 BCORL1 BLM BRCA2 BRD7 BUB1B CDC73 CHD4 CHEK2 COL6A3 CREBBP CTNNB1 DDX17 DDX5 DGCR8 DICER1 DIS3L2 DROSHA EZH2 FBXW7 FGFR1 GLI3 GPC3 GPC4 HDAC4 LIN28A LIN28B MAP3K4 MAX MECP2 MLLT1 MYCN NF1 PALB2 PIK3CA PPP6C RERE REST RLIM SALL1 SIX1 SIX2 SMARCA2 SMARCA4 TARBP2 TERT TP53 TRIM32 TRIM37 TUT4 TUT7 WT1 XPO5
Column: media-3.xlsx-Sheet1-ACTB
Caption: from 94 patients (Figure 1A; cases listed in Supplementary Table S1; genes listed in **Supplementary Table S2**)  Supplementary Table S2. Genes targeted by sequencing panel

Paper: PMC9915828
